Source: Rummagene, which extracts columns of genes from supplementary tables. Genes are given as human symbols even where the study used another organism, and not in the table's order.

Genes (15): ABCA6 ABCF2 ABCE1 ABCF1 ABCC2 ABCF3 ABCC1 ABCA7 ABCC11 ABCC5 ABCG2 ABCB1 ABCB10 ABCA2 ABCC4
Column: 13402_2022_Article_713.nxml--Unnamed_0
Caption: statistically significant association for the expression of ABCA6 and ABCA7 with different RFS (Table **1**)  Prognostic impact of ABC transporters in 25 patients with Ewing sarcoma. Associations with prognosis were calculated by univariate analysis using the log-rank (Mantel-Cox) testGeneABCA2LowHighABCA6ABCA7ABCB1ABCB10ABCC1ABCC2ABCC4ABCC5ABCC11ABCE1ABCF1ABCF2ABCF3ABCG2

Paper: PMC9747862
